Paper: PMC3256132
Source: Rummagene, which extracts columns of genes from supplementary tables. Genes are given as human symbols even where the study used another organism, and not in the table's order.

Column: pone.0027759.s002.xls-Suppl_Table_1-Gene_Symbol
Caption: differentially expressed at a false discovery rate (FDR) of 0.05 (Figure 2 and Supplementary **Table S1**)  Significant gene expression changes with chronological age and/or familial longevity. A total of 2,953 probes whose expression level changed significantly between controls and long-lived nonagenarians (regression modeling with FDR multiple testing correction) are shown. The table also indicates the chromosomal location of the probe. “FC” indicates the fold change between groups, a FC above 1 indicates increased expression in nonagenarians compared to controls, and a FC below 1 indicates decreased expression in nonagenarians compared to controls. MULTIPLE indicates a probe annotated to more than three chromosomal locations.(XLS)  Click here for additional data file
Genes (1510): AMIGO1, UTP25, MAX, CBFA2T2, URI1, C1QC, PTPRM, UBXN2A, TMEM97, G3BP1, ATIC, FNBP4, SLC35A3, NFIA, ATP6AP2, MYL6B, MRPL9, ACAD11, CLEC11A, HSPH1, COL6A3, TRMU, TSPAN3, INTS2, KTI12, LBH, FCMR, THEM4, THNSL1, ACKR3, MICAL3, PIGU, EPS8L1, BMI1, ANXA2R, CSTPP1, PRRC2B, ATM, SMAD3, C2orf69, WNT10A, ADCY5, MS4A6A, RBM17, ZSCAN18, PRKX, PACSIN1, FAM89B, AKAP7, KCND1, ODAD3, CENPH, TUBB1, DENND5B, ELOVL4, LEPROTL1, HABP4, PRMT6, OTUD4, ZNF567, UTP20, NOS1, MTMR12, STRBP, MAT2A, CD96, LRFN3, FYTTD1, USB1, RBM6, EVL, AQP3, POLRMT, RHOH, TRPV1, DEF8, MFNG, NPVF, ZBTB5, TASP1, SERTAD2, RRAS2, PAG1, MLLT3, ADAMTS5, CD47, IGFBP7, S1PR1, QRSL1, HACD3, RLF, TLE1, RBBP6, CRIP2, ZDHHC3, ZNF706, CLYBL, SIRT1, TNFSF10, RGCC, AFG3L2, RNF145, SIRPD, SRM, CFL2, PPP1R21, NSD2, MGME1, TSEN2, CLDND1, ZNF12, TCF4, RSBN1, UBA2, ZSCAN12, DOCK10, PRPF19, ZNF804A, LUC7L, SGMS2, EZR, TSHZ1, ZCCHC14, TRAF4, TRAP1, GNPNAT1, KIF22, SNX9, PDCD2L, CEACAM4, SYNGR1, PSMD5, PRDM5, IKZF2, MAD2L1, FYN, RBM12B, PCID2, PIGK, PTCD2, BTG3, ZNF37A, MCUB, BUD13, BLOC1S6, NR1H3, CAMK4, PIK3R1, SLC39A6, CGGBP1, CD7, PDE12, GRAP2, ZFP28, LPP, CDKAL1, CASP4, CSF2, MAGEH1, BMX, FBXO4, PLEKHG1, CERCAM, STON2, TMEM170A, BBS9, SLC30A5, HEATR5B, CARHSP1, NAA25, MCM8, FAABTP, YEATS2, PABPC1, PRPH, KANSL3, TFG, PLPP7, TMEM230, UBE2G2, ZNF420, MSL2, RAD21, ZNF438, MZT1, BAG4, CTR9, FCF1, FAT4, TNFAIP8, IL36RN, ZNF211, TCTN3, ANAPC16, ALMS1, RNF103, TECR, L2HGDH, PRKCH, ODC1, ZNF75A, FAM169A, CSNK1E, ZC3H14, C1orf162, CEP57, CRY1, DHRS7B, SLC25A36, PRUNE1, RNASE6, TUT4, GGA2, OR52B4, XPO4, CCNG2, S100A11, DEXI, KIFBP, NGDN, ANKRD13C, CSE1L, SCML1, BNIP3, GNB5, ZBTB25, CBFB, STOM, PPP1R8, SMYD5, TFRC, NQO2, FANCE, PPP3CB, NPFF, NAPEPLD, ATR, CRAMP1, KNOP1, TNFAIP6, SLC16A10, TCF19, SNX22, SEPTIN6, RUVBL2, SAXO1, FXYD4, CDC37L1, PTPRK, ADH5, RNMT, SETD5, TCF7, CCDC170, DCP1A, SIGLEC16, PPP5C, AKAP1, PIK3C2A, ARHGAP5, SH2D1A, PPP1R14A, ACTA2, UNG, GPR15, WDCP, ZMYND11, RAP1GAP, GEM, TTLL5, TESPA1, LGMN, INSR, CLEC1A, USP53, SMARCD3, PABPC4, TNRC6C, FCRL2, ZFP36L2, SIGLEC15, MTX2, ADCY7, DCTN5, CASP3, ETNK1, SIGIRR, IFI35, CHORDC1, FYRD1, PRRT2, NKTR, RALGAPA1, TTC3, ADAMTSL4, SENP7, LTBP3, ATOX1, FBXO21, TMED2, SINHCAF, SLITRK4, GMPS, ZNF701, ZNF750, TOP1MT, PSAT1, DNAJB9, SLC25A32, ZNF611, LGALS1, NAB1, ZNF107, PEBP1, RFC1, TCEA1, UBE2G1, NXT1, PEX14, WDR74, EPB41L5, RAP1B, TREX1, CAPRIN1, CCSER2, CLEC4E, WWP1, PRAG1, ENO2, USP11, CNTNAP2, ROPN1L, ZNF551, PSRC1, MTRF1L, MSL3, PATJ, SEPTIN4, PLCL1, EXO1, ATP2B4, RAD17, DNAAF5, HAPLN3, ZBTB18, AURKB, HS3ST1, KRT37, ZNF213, NMT2, GBP6, CTTNBP2NL, ID3, ATF7IP2, NCK2, IQUB, YWHAG, ATP13A3, TGM1, LEF1, NAA16, OPA1, ZC3H8, LANCL1, CCSAP, TARBP1, NOL9, LDLRAD4, TMEM204, CMYA5, TNFRSF25, OSBPL10, NEFL, EXOC2, PYCR2, GNAZ, DOP1B, LRRK2, RAB34, ZNF174, CEP95, GDA, SLC26A6, AAMP, SPTBN1, GPR183, GGT7, DENND4C, KDM2B, PLPP1, SIDT1, CEP135, LIX1, RIOX1, P2RY10, PRKCQ, MAP3K8, PLEKHF2, TMED10, MPI, MYBPC3, INO80, PIK3IP1, CDK6, SLC25A39, AASDHPPT, OTUD3, ANGEL2, MTREX, USP38, NPC2, RNF138, SDR42E1, ABLIM2, DPH1, ZNF696, ZCCHC18, ITGA7, GOPC, KIF2A, CKAP5, ATF1, LARP4, FAM177B, IL7R, CTLA4, PCDH9, AGPAT5, CDIN1, FMN1, NLN, ZFP30, PTPDC1, CASD1, APPBP2, BLK, GCSAM, EPHX2, VPREB3, PHF10, PIK3C2B, MCCC1, RRP1B, SLC11A1, MON2, MAL, UTRN, SRGAP1, KPNA6, ANP32E, PIP4P1, FN1, CELA1, UBASH3A, TNKS2, ZNF461, MTOR, HSF5, ASF1A, PIGS, UBR7, SUSD2, HEATR1, CARD11, ZNF626, LPIN1, RAB30, RBM26, SCARF1, SERINC1, EXOG, CAMK2N1, TIMM10, PKIA, UBXN4, EIF4G2, TNFRSF13B, GRIK1, RETREG1, CEP83, ATP6V0A2, MTMR2, EIF4B, KLHL6, PIK3R4, ZNF507, G2E3, CEP15, DROSHA, PIGW, JAK1, SNPH, AK3, SNRNP48, FLT3, DDX31, INTS10, ADORA3, ITPKB, MPO, SYPL1, CMTM4, CAVIN3, ABCE1, ZBTB20, CEBPA, HOXA5, NOLC1, TAF1A, ZFX, PXDN, CYSTM1, PDS5A, LCLAT1, ZNF217, CD83, THEMIS, MTARC1, BIRC6, PGM2L1, H2AC11, CST8, WDR82, TMEM135, DCAF12L1, PIK3CB, NOG, FAM168B, MSANTD2, MMGT1, G3BP2, KLHDC2, SERBP1, CD79B, TBC1D4, GOLGA5, P3H4, ANKRD26, RNF6, CENPL, CTSK, CREBZF, HDAC1, TMEM243, ZIC4, DYRK2, OAZ3, INPP5E, BICDL1, SLC71A2, USP1, ICOS, ATL2, SLC25A16, CDK2, ZNF251, RRP15, CASK, SARDH, SOCS5, C3AR1, S100A13, EEIG1, SPIN1, TBL1XR1, TRAT1, PHB1, BEND5, FCER1G, DGKA, DYNC2I1, NME8, HES1, WRNIP1, EIF1AX, FGF9, CD3E, CCDC14, PLAG1, IFNAR2, FLT3LG, TTC27, FOXO1, RMDN1, MAPT, RAP2B, LY9, TMEM128, DCTD, LAGE3, BEX1, MOCS3, MOXD1, MAP4K3, CELSR1, PARP2, CAPN14, CEP85L, CACNB2, N4BP2, BCL2, FOXJ3, CD28, PALS1, ENPP4, CDC23, CCR9, FBXO6, ZNF512B, COPS7B, LYRM2, AGMAT, ADARB1, KANK3, SBK1, FXYD7, MAP9, ALDH3B1, MTPAP, LRRC37B, BCL7A, CST3, RPS6KA4, UXS1, RUFY4, BEND4, GFM1, RETN, BEX2, ZNF649, NXT2, ANOS1, GPER1, MARCHF9, MORC2, IFT57, STYXL1, TUBE1, MS4A4A, SNRK, RORC, GOT2, PNPLA2, NCAPG2, EIF2AK3, FBXW2, ASCC3, SFXN5, LRFN4, POLR1F, POLH, ITPR3, EID2, ZNF527, AHNAK, PLCG1, UQCC1, PGR, IRF4, ZBTB40, PDE8A, PMPCA, TMEM121, NKRF, RPL13A, ZNF606, LY96, NUP155, ABCB4, TAF1D, UST, BLOC1S1, CCND2, PRKAR2B, HSPA9, ZFYVE9, TEAD1, AAMDC, KIAA0930, HIP1R, MAP3K7CL, PTK7, ZBTB38, LDOC1, NRIP1, KRABD4, APOM, KIAA1191, TLR10, CXCR3, CSTF2T, FCER2, ZHX2, SLAIN1, ZZEF1, GATA3, SERINC2, GABPA, TNFRSF10A, PRPS2, IFT22, FBXO33, WDR45B, R3HDM4, PNMA1, CHD3, DNMBP, CDC25B, FXYD1, PSPC1, SLC26A8, WRN, NKX3-1, SLTM, MBOAT2, HSF2, SYBU, SLC25A4, DNAJC24, MYBPC2, SLC4A10, NGLY1, TRMT2B, ZNF385A, TRIM21, RHNO1, SLC49A4, MCC, SLFN5, BCL11A, ZXDB, ZBP1, TC2N, SLC24A4, ESYT1, PAIP2B, TUBGCP5, FAM117B, GCLM, RALGPS2, MGST1, PGRMC2, CAVIN2, QTRT2, SSH3, DIMT1, ADAP2, ZNF26, ITGA6, CDC14A, TRUB2, LUC7L3, DDX24, GTF2H4, SLC34A2, IGFBP2, KCNK13, SFXN1, MORN3, SEMA4G, FAM114A1, LTV1, LTB, FOLR2, ATF7IP, PAICS, SUN1, BZW2, HELZ, DMRT3, TOR4A, HNRNPU, P2RX5, ABCA1, RAB5A, EBF1, TMSB4Y, TOP6BL, ZMAT3, MBNL2, FBXL14, SART3, AIF1, ELN, PLD6, ABRAXAS1, PJA1, LCE2B, VSIG4, DLG1, ATP6V0E2, RRM1, TNNT1, ATF2, LPAR5, CD300C, ZNF146, ABCB1, MAGEE1, SPIB, DERL1, ACSS1, MDM4, INPP5F, OXCT1, DDO, RNASE2, APH1B, MFAP3L, ALS2CL, CFAP97, SIRPB1, CCDC50, SAV1, CDK5RAP2, CD8B, THRB, CMTM8, DHRS3, ECRG4, APCDD1, CDK5R2, ZNF627, MKLN1, DR1, PCYOX1, ODF2, NAT10, LSR, RDH14, DZIP3, RAPGEF6, FSD2, VAMP5, HNRNPR, VEGFB, CASP2, COBLL1, PCNX2, TMEM156, CAPG, BAG2, SIT1, RNF31, FBXO32, REPS2, HIBADH, TIMP4, CDC42SE2, NUMA1, TMEM106B, RNGTT, ZNF875, WNT7A, MMD, PELP1, MT1G, CHMP7, SBNO1, RNASE1, DOK7, PRRG4, AMMECR1, NEFH, GRK3, NAA15, KIAA1143, PFKFB4, DNAJA3, ZFP90, COCH, DGKG, ACTR3B, CALML4, OSGIN1, NSD3, POLR3B, RPS23, CMSS1, LDHB, NR1D2, LST1, RPS16, RAB27B, VPS36, VSNL1, USP24, TCN2, ZKSCAN1, TSPAN13, LRRC40, MLLT10, FFAR1, HEY1, RASA2, PPP2R5C, FBLN5, IFI27, OCLN, ALG9, CYP4V2, SLC16A1, CREBL2, NUP205, TIAM1, HOOK1, FXYD3, NRG1, SERP1, WIPI1, ANKRD22, HS3ST3B1, FCGBP, ZNHIT6, CCNB1IP1, PAPOLG, TAMALIN, SPOCK2, RNF38, ZNF2, DHX15, PRKAG2, RXYLT1, OR5V1, PRRC1, SH2D3A, PSIP1, SOX2, TOB1, TMEM25, ACVR2B, PDE1B, IRF8, NUP160, GSN, PHF14, SLC25A40, MYO9A, C12orf57, TCEA2, LGALS3, SATB1, STK24, TRIB2, ZNF570, MMP11, SEC23IP, METAP1, ZNF175, CHST11, IL18, EDRF1, CCNG1, ASXL1, OCIAD2, QTRT1, ZNF239, STAC, MT3, GNA13, SLC20A2, SIGLEC5, GOSR1, CNTRL, LSG1, ELP2, CR2, ZBTB1, APOBEC3A, SVIP, CD163, NUP88, MAP4K4, USP13, PVRIG, NR2C1, CASP5, CMPK1, MXD3, MSMO1, TMEM45A, SEC31A, RASA3, PBX4, MPHOSPH10, STMN3, DLAT, RASGRP1, CUL7, TPP2, PMEPA1, METTL16, AUTS2, IPO7, IL17RA, CEP72, DOCK9, DBR1, EPC2, PHF6, PDLIM1, IL23A, NTSR1, GPR84, PRR11, CYB5R2, RUVBL1, ZNF322, NUP107, TLR2, C1orf210, CMAS, ARL4C, POLR1B, RAB13, SLC25A10, KCNMB1, TLE5, SLC35F2, MDFIC, DLST, TRIM47, CRLF3, AFF4, C1QA, ZNF91, PHLPP2, SDR39U1, COL4A3, ZNF14, HS1BP3, ACOX2, HNRNPA0, PABIR2, CYP2U1, S1PR3, RNF19A, GNPTAB, EGFL8, CSTA, CLEC2D, RABEP1, SERPING1, C5orf47, KIFAP3, IKZF5, WDR75, PRPSAP2, SNAP23, TRRAP, CD19, TSPYL6, RFC5, ALKBH8, ABI2, ADO, SH3YL1, ACTR1B, LIMS2, OLFM1, CATSPER1, TCF12, MARS2, APBB1, BACH2, LAT, IPO11, PCP4L1, MALT1, ALG13, CDKN1B, TMEM205, HMGN1, MITF, MTA1, DNAL1, CTRL, SLC37A1, STEAP3, GAS2L3, SLPI, TMEM144, TMC6, ERO1B, LARS1, MSR1, XPOT, RBBP4, NSMCE3, SLC4A7, VPS53, RIC8B, CALY, RNF125, DBF4, DLL3, ERBIN, REV3L, FBXO38, PUS7, MCCC2, HTRA1, MSX1, CDR2, ABHD17B, TRMT11, CUL1, MEX3C, LRBA, RNF144A, TPPP3, AEBP2, NSUN2, LDLRAP1, WEE1, CERK, CPNE5, NEMP1, ACBD5, NSUN6, GORASP2, SARAF, METTL18, BRD1, C10orf88, TWF1, TEX44, TRIM37, CDK8, SPRR4, ASRGL1, CLIC1, PYDC1, CENPC, ASTE1, SH3PXD2B, CCR6, CNFN, DCK, IPO8, MTFP1, USP36, H2AZ2, MAN1C1, RRS1, SEH1L, HP1BP3, RTN4R, LYPD2, TMEM132A, CD180, KLF8, TRPS1, IKZF3, POLR1A, HIVEP2, NCR2, NELFA, RASGRP3, IBTK, RBL2, TMEM161A, DNAJC10, POLR3E, CD63, PPP1R2, EPB41L2, NFATC1, ANAPC7, NVL, BDH1, NOB1, HGF, ILF3, FPR3, SLAMF1, TENT4A, TBCCD1, MTMR4, SECTM1, TAF15, SLC26A11, TFE3, ASNS, INKA1, CSDE1, JHY, MAP3K4, STS, TSC22D2, UBE3D, CRBN, SNX29, TMEM123, KDSR, FAM171A1, RAB37, DPP4, DZIP1L, DIAPH2, CNN3, TLE2, TRUB1, ITK, SLC38A11, NGRN, DIO1, PDCD7, ZNF776, AIFM3, NT5C2, CTRC, PASK, OLFML2B, ANO9, ASAP1, PEX3, SACS, CD1C, TMEM263, BEX5, PDCD4, FOXP1, FUS, ZNF250, STK17A, TMEM121B, GARRE1, ZFP64, PPP3CC, NAP1L4, KPNA3, MTERF1, FLVCR2, PTCH1, NXF3, CPOX, SRGAP2, ACVRL1, PRAM1, GCC2, TARS2, GNE, RADX, NELL2, SPAG16, IGFBP6, SVEP1, CLEC4D, LMO7, CNST, BIRC3, ARMC1, CASP6, BTNL9, ABLIM1, COG3, ABTB3, RNF114, TM9SF3, KLHL7, CHD6, PLPP5, DAAM1, WDR35, VPS13A, MTNAP1, ICE1, FAIM, NUCLEOLIN, TCL1A, ZNF253, CBR3, MET, ARL6IP6, PAQR8, SUN3, OMA1, LRMDA, PLAU, PLOD1, ZNF541, FA2H, TNFRSF12A, ABI3BP, WNK1, SUMF2, ACVR1, CACNA1C, NT5E, RAB24, TP53I11, NAP1L5, NDRG3, NCKAP1, ZNF180, PEDS1, MEIS1, TGFBR2, ENTR1, MS4A1, CABYR, PLEKHA1, DNAJB13, TAF3, LRATD2, SRSF8, ANKRD35, NFX1, ALKAL2, CYP20A1, GSPT2, STIP1, DUSP3, PDE4A, RINT1, NR3C2, ZZZ3, GOLPH3, ZNF184, RAB28, FBXO3, GRAMD2B, USPL1, IMP3, MGST2, TASOR2, PCNX4, MCF2L, EIF4A2, MPRIP, ANK3, IFIT3, MSH2, ISOC1, AIRIM, GPR18, PNOC, NUDT21, BIN1, SLC25A33, BTRC, P2RX7, CPEB1, SLC45A2, PCED1B, NDFIP1, CYTL1, TRAF5, MCM6, DDX47, TLK1, FBXO34, CD8A, FAM107A, RCN2, SPINK2, IER3, FLI1, KLHL42, ETV7, FAM3C, FGFBP1, SLC27A3, GAMT, NEK9, NARS2, PDCD6IP, ALDH18A1, RSU1, PSMB9, HNRNPAB, PHKA1, SNCAIP, GTPBP3, MYH9, DDX10, TRAM1, GALNT12, EIF2S3, C19orf38, CATSPERG, FXN, ARID5B, ZNF544, PARP1, LHFPL2, SCO2, GSTA1, SMAD4, EPHB2, LRRN3, MAP7D3, ECHDC3, ECHDC2, MSMB, SIRT5, MMP28, KCNK7, ZNF575, SERPINB8, BANK1, BTNL2, CFAP44, TUBGCP4, RBL1, SORT1, IFT38, HPS5, HAUS6, WDR33, CPM, OGFOD1, KLHL3, SPMIP4, CCR10, ZNF236, PTGR3, DNAAF2, CHRAC1, COG6, ALDH5A1, POLD2, CLIC5, CLINT1, RBM27, AGGF1, HTRA3, TIMM21, ZNF227, S100A12, RNF126, SDSL, C2, LCK, PPP2R1B, MRTFB, AK9, TMEM154, KLF12, DUT, TP53I3, CDYL, KLHL1, LHFPL7, GSTZ1, TTC9C, CD248, CCR7, DRAM1, HLTF, RPUSD2, EPHA4, PER3, PRKCA, ADH6, LRP2BP, PLA2G12A, DMRTA2, YBX1, TNRC6B, ST6GALNAC6, SLC7A7, TGIF1, FNTA, DCAF4, CYP46A1, GRIN3A, ME2, ANKRD10, EIF5, MAB21L3, CASP8AP2, DENR, DENND2D, CHM, IFIT1, FOXK1, TULP3, TRA2B, SKP2, SIRPB2, TPR, SUSD3, SACM1L, GDI1, ENAH, NDUFAF6, STAP1, TRPM7, INPP4B, SLC43A3, UGDH, MED10, LY75, CASP12, HMCES, KIF5C, LAMA5, ETS1, INPP5B, ADNP, MTRFR, CXXC5, TAF5L, TENM2, MTO1, NFATC3, UBR1, VARS2

Column: pone.0027759.s004.xls-Suppl_Table_3-Gene_Symbol
Caption: the age-range (43–79 years) was observed for 360 probes, representing 244 unique genes (Supplementary **Table S3**)  List of probes of which the gene expression changes with age significantly differed between offspring and controls. A total of 360 probes whose expression level changed significantly with age between offspring and controls (regression modeling with FDR multiple testing correction) are shown. “FC” indicates the fold change between offspring and controls per 10 years; a FC above 1 indicates a larger slope of expression as a function of age in offspring, a FC below 1 indicates a larger slope of expression as a function of age in the controls. MULTIPLE indicates a probe annotated to more than 3 chromosomal locations.(XLS)  Click here for additional data file
Genes (185): PIK3C2B, CYP2U1, RIC8B, NKRF, KRABD4, DNAAF2, LPIN1, BNIP3, PRKCQ, NR1D2, TCF12, UBE3D, TMEM243, HOOK1, ABI2, RAB24, UTP20, ZNF12, RPS6KA4, TMEM25, RASGRP1, RETREG1, SLC25A33, PYCR2, LRRK2, N4BP2, BLOC1S1, CCR6, PAQR8, SLC25A16, PABPC1, MPRIP, RBM12B, METTL16, ABCE1, ADARB1, ATOX1, STRBP, TUT4, SH2D3A, OTUD3, LGALS1, RBM6, PGRMC2, PEBP1, TMEM263, TAF3, NR3C2, ZNF527, ALKBH8, MORC2, ZNF37A, SARAF, AEBP2, PTCD2, CCDC50, THEMIS, ADAMTS5, ADAP2, ALG9, SLFN5, GALNT12, ACAD11, TSPAN13, INTS2, THNSL1, IL7R, MCC, MYL6B, RPUSD2, DCK, HACD3, LAT, TOB1, H2AZ2, GNPNAT1, SMAD3, ALDH18A1, RNGTT, TARBP1, WRN, NOG, CARD11, MAP4K3, ZNF626, OCIAD2, MPI, MAP7D3, NAA25, PASK, CDK6, RPL13A, TOP1MT, KLHL3, ARHGAP5, PLEKHA1, FLT3LG, NUP155, LDLRAD4, CNTRL, EPHA4, SEPTIN6, PHLPP2, PCYOX1, DENND4C, SIDT1, ACVR2B, EDRF1, ENO2, CNST, PLPP5, MPHOSPH10, PLD6, CD7, DOCK10, PLAG1, ZZZ3, CD248, S100A12, GTPBP3, AIRIM, ALMS1, WWP1, CDC37L1, MARCHF9, DNAJC24, TRAF5, POLR1B, TCF4, GABPA, RUVBL1, G2E3, IGFBP6, LY9, NVL, PGM2L1, MZT1, TIMM21, IFT22, LEF1, AAMDC, TESPA1, DNAAF5, NOLC1, PELP1, INPP5E, TMEM205, PCED1B, TC2N, MTX2, RUVBL2, ASF1A, ALS2CL, SEC23IP, LARP4, DDX10, DEF8, MLLT3, SUSD3, HSF5, EIF1AX, ZNF14, LANCL1, SERTAD2, SPINK2, RRS1, ZNF420, DBF4, PAIP2B, LSG1, RXYLT1, PUS7, FAM169A, MTOR, SLC16A10, CMSS1, DYRK2, LBH, DNAL1, CDYL, GSTA1, CSTA, MAGEH1, ATP6V0E2, SMYD5
